Paper: PMC3470785 (part 2 of 18)
Gene lists read by software from the paper's tables and supplementary files (Rummagene). Names were converted to human gene symbols, whatever the organism studied; row order is not kept.

Column: NIHMS377161-supplement-12.pdf-216-Unnamed_0
Genes (27): ADGRE3, AGGF1, CA12, CACYBP, CALCA, CASP10, CFDP1, CLDN14, CLIP1, CPT1A, DLG4, DTNA, LGALS8, LPO, MASP1, MAX, MID1, NRTN, PTGIS, R3HDM1, SLC25A16, SPINT2, TRAM1, TUB, UBE4B, USP15, WWOX

Column: NIHMS377161-supplement-12.pdf-218-CEACAM3
Genes (29): ARHGAP32, ARNT, BACH1, CALCOCO2, CENPA, COQ7, CYB561, DDX49, DIMT1, ELF3, HTR1B, MASP2, NOX1, NUP98, PEBP1, PON2, POSTN, PTPRS, RAD17, RUNX1, SAR1A, SIGLEC6, SIVA1, SLC16A7, SLC8A1, SSBP2, TIMM8A, TRPC3, TTLL5

Column: NIHMS377161-supplement-12.pdf-219-CTBP2
Genes (30): AASS, ACVRL1, APOBEC3A, ATM, CNOT4, ELK1, ELOVL6, ENPP2, EPM2A, EVC, FASLG, GREB1, HFE, IQGAP1, ITIH1, KDM3B, MCAM, MFAP3L, NRP2, PDE4D, PLAUR, RAB11FIP5, SARDH, SLC6A8, SPAG11A, SSX2IP, TRIM15, TRO, VPS41, ZEB1

Column: NIHMS377161-supplement-12.pdf-220-KIR2DL1
Genes (24): ASPH, BLK, CAPN3, CD44, CEP250, CIITA, COL4A6, ERBB2, FDFT1, FSCN1, GRM1, GSTM4, GTF2I, IL13RA1, JTB, OLFM1, PDCD10, PDX1, PLPP1, POU5F1B, RNF6, SLC1A7, ST3GAL6, WDR1

Column: NIHMS377161-supplement-12.pdf-226-DBT
Genes (28): ABCB11, BTN2A1, CHRD, CNTN1, CTNND1, CYP4A11, DEDD, ESR1, FGFR4, FSHR, FUT5, GALR2, GLP1R, ICOSLG, KCNQ1, KDM5B, KIR2DL4, LHX2, ME1, ORC5, PIK3CD, PIP5K1A, PROP1, PTCRA, RAD17, RHAG, SH2D1A, SH3BP2

Column: NIHMS377161-supplement-12.pdf-228-RAE1
Genes (19): CASP1, CDC14B, EEF1G, HFE, IFNA2, ITK, ITPR1, ITPR2, LEPR, LILRB1, LRIT1, MCAM, OPRM1, PCDHA2, PTPRU, RAE1, SARDH, SERPINB13, TUBGCP4

Column: NIHMS377161-supplement-12.pdf-229-MAP2K5
Genes (24): APLP2, FCGR2C, FGFR2, GGTLC1, GLS, IER3IP1, IFNA17, IL1R2, ILF3, KIR2DL2, KIR2DL5A, MYCN, N4BP2L1, NDUFB7, NR6A1, NSMCE4A, PADI4, PATZ1, PRKG1, RNGTT, SPAG11B, SULT1A2, VCX2, WDR37

Column: NIHMS377161-supplement-12.pdf-231-SULT1C2
Genes (28): ADRA1A, BAG1, BMP4, COL4A6, CRHR2, DPP4, DSCAM, DSTYK, DTNA, EIF3B, GH2, GRIA1, IL5RA, ITGB8, KCNQ2, KIF2C, MAPK11, MTMR3, NKX3-1, OGFR, RAB14, ROCK2, RPS17, RTEL1, RTN4, SERPINB6, SLC4A4, SLCO1A2

Column: NIHMS377161-supplement-12.pdf-239-PCDHGA1
Genes (26): ARHGEF4, CAPN3, CASP10, CAT, CD6, CFB, CIITA, CRHR1, CXCR4, DCN, FUT6, HLA-B, ITGB4, MERTK, MPL, MSR1, MYO1A, PAPPA2, PDE4A, PTGER3, PTGIS, PTMA, RAD52, SEZ6L, TBX5, TRA

Column: NIHMS377161-supplement-12.pdf-242-PTBP1
Genes (16): ATP6V0D1, EXOC7, FAM168B, GSE1, MAPK3, MKI67, PNN, RBM25, RNF167, RPL7, RSL1D1, TBC1D9B, TGOLN2, TPGS2, U2SURP, WIPF2

Column: NIHMS377161-supplement-12.pdf-244-KPNA6
Genes (23): ATP2B4, CBX5, DAG1, DHX9, EFR3A, FAF2, GCN1, IGFBP3, KPNA6, LARP1, LSM14A, MCM4, PBX1, PDS5A, PHLDB1, PLEKHM2, RHOQ, SMG5, STX12, SUN2, TCTN3, TRIM27, ZMIZ1

Column: NIHMS377161-supplement-12.pdf-246-TM9SF4
Genes (22): ALDH1A1, ANKLE2, ANKRD17, ASXL1, COQ9, FBXO21, FNBP4, H2AZ2, IDS, IFITM3, IL6ST, INTS1, MAP1B, MED13L, MPRIP, OPA1, PLPP3, PLXND1, PREPL, PSME4, TM9SF4, TMEM87A

Column: NIHMS377161-supplement-12.pdf-248-TMEM97
Genes (24): ANKRD12, ATP13A3, CHMP7, CLASP2, FNBP1, GNG12, HIPK1, KHSRP, LIMCH1, MIA3, NEK9, NRP1, NUP210, PSMD14, SGPL1, SGSM2, SLC7A1, SUZ12, TMEM97, TNPO3, TPT1, TUBB, TXLNA, VPS13D

Column: NIHMS377161-supplement-12.pdf-249-LIMCH1
Genes (24): ACTG1, AMPD2, ATP2A2, CLIP3, CREB3L2, EIF2B5, EPB41L1, FAM168A, GNS, KDM1A, KHNYN, MXD4, MYO1B, MYO1D, POFUT1, RBL2, SCAP, SULF1, TFDP1, TMED10, TSLIG3A, TUG1, YIPF6, ZSWIM8

Column: NIHMS377161-supplement-12.pdf-251-IMP4
Genes (23): CENPB, CERS6, ECPAS, ELF1, GRPEL1, GTF3C2, HMGXB3, KBTBD2, KIAA0930, KIFBP, LYPLA1, NBEAL2, NEDD4L, PDCD11, PDLIM5, RBM38, RPS2, SCAMP1, SPRED2, TFE3, TRIM33, YTHDC1, ZCCHC24

Column: NIHMS377161-supplement-12.pdf-252-C14orf147
Genes (25): ACAP2, AVL9, AZIN1, CD59, CEBPB, COL5A1, DIP2C, DNAJC13, FAM89B, FN1, FYN, GPATCH8, KAT6B, MAPK1IP1L, MAU2, MICAL2, MOAP1, NIPBL, PICALM, RMND5A, SPECC1L, SPRED2, TMEM131, TNS2, TPM4

Column: NIHMS377161-supplement-12.pdf-253-MXRA7
Genes (30): ARAP1, ATP11B, ATRN, BRD3, CAP2, CDC34, CHD1L, DDX3X, DESI1, FLAD1, GPD1L, H2AX, HPCAL1, LSM12, MEF2A, NEK7, PDE8A, PHIP, PICALM, PIP5K1C, RPL17, SMARCA4, SPART, SPIDR, UBE2E1, USP33, WEE1, ZHX3, ZNF24, ZNHIT3

Column: NIHMS377161-supplement-12.pdf-255-PDCD4
Genes (23): AKT3, ARID5B, AUTS2, BTN3A2, CHN1, DAZAP2, DTX4, EXOC3, EXOSC7, HACD2, HIVEP2, HMGXB4, HNRNPC, MRPS31, NEMP1, PKN2, STX10, STX7, UQCRC2, WDFY3, WWP1, ZNF609, ZZEF1

Column: NIHMS377161-supplement-12.pdf-258-DLG3
Genes (25): ABCA2, ANKRD46, ANKS1A, ARHGAP19, BMERB1, CAMK2G, CAMSAP2, CLASP1, DLG3, FAM171A1, GM2A, ISG20L2, MON2, MRTFA, PIK3R4, PPP1R16B, RCHY1, RNF115, RUBCN, SYNM, TCF7L2, TLE3, UBE2N, UBR2, ZEB1

Column: NIHMS377161-supplement-12.pdf-259-TOMM20
Genes (24): AHCYL2, C1orf216, CIC, CIT, CLEC16A, DAAM2, DPY19L1, FTL, GAPVD1, LARP7, NAB2, NCAPD3, NFATC2IP, PACS2, PRUNE2, RBBP6, RPL13A, SLC1A4, SORT1, SOS1, STX6, TBC1D2B, WASHC4, YLPM1

Column: NIHMS377161-supplement-12.pdf-260-ASCC3
Genes (28): AOPEP, ASB1, CBS, CKAP5, COL14A1, CTBP1, DCUN1D4, DDX52, DMXL2, DNAJB5, FUBP1, HEG1, LRP4, MEGF9, NBPF10, NCAM1, PAQR4, PAXIP1, PLEKHG3, POLD3, RO60, RRP1B, SAMD4A, SLC25A46, SLC61A1, SUB1, SYNJ2, ZDHHC18

Column: NIHMS377161-supplement-12.pdf-263-SYDE1
Genes (27): ACKR3, ACTG1, AHNAK2, ANGPTL2, APBB2, CARS1, CEBPD, DENND3, EML3, FANCI, FBXO9, HIC2, HRAS, LRRC8B, MARCKS, MZT2B, NACC2, NAP1L1, RFNG, RPIA, SGMS1, SYNJ1, TCAF1, THOC2, TM2D1, URB1, USP34

Column: NIHMS377161-supplement-12.pdf-265-HAUS5
Genes (28): AIF1, CD47, CREB3L1, CRTC1, CSNK1A1, DNAJC2, DNAJC9, DPT, FRMD4B, HAUS5, HEG1, ITPKC, MYH10, NTAN1, OLFML2A, PHIP, PIK3C2A, PRKCA, RPL5, RUSC2, TAF4, TSR2, TTC28, WWC1, YTHDC2, ZBTB22, ZC3H14, ZFC3H1

Column: NIHMS377161-supplement-12.pdf-266-UNC5B
Genes (26): ACTR3, ARID5A, ATG4A, ATP8A1, BLTP3B, CAMK2A, COL4A5, GCSH, MCAT, MED8, MFAP3, NEK3, OLFM1, OLFML2B, PTPN2, SLC36A1, SLC43A3, SNAI2, SQSTM1, SS18L1, STARD13, TIAM1, TNIK, TSPYL5, TSR3, ZNF473

Column: NIHMS377161-supplement-12.pdf-267-PSKH1
Genes (24): BICD2, C2orf72, CDKN1C, CNOT9, DLAT, DYNC1LI2, FBXL14, GOSR2, GPX7, HOXA10, KDM6B, LTBP4, MAPK8IP3, MMP24, MZT2A, PCNX1, SEMA5A, SETD1B, SLC5A3, SNRPB, SRSF8, TSTD2, TTC9, WSCD1

Column: NIHMS377161-supplement-12.pdf-270-APOOL
Genes (31): AGO2, APOOL, ATG2A, BAG6, CDC50B, COL6A2, CYLD, EOLA1, JCAD, KRT10, NECTIN3, NFIC, OARD1, PFAS, PRMT3, RABGAP1, RER1, SALL2, SHANK2, SMIM8, SNX13, SRGAP2, TCF25, TOGARAM1, TRIM22, TRIM24, UBE3A, VAMP1, YBX3, ZBTB7A, ZFP36L1

Column: NIHMS377161-supplement-12.pdf-274-MAP2K2
Genes (28): ABTB2, ANXA2, ARPC2, CCNE1, CES2, CLBA1, CLCN2, COL2A1, COPS6, CREB3L1, DIAPH1, F2RL1, KPNB1, LAMA2, LIN37, MAPRE2, METTL18, MTMR1, PCBP2, PLPPR4, PRKCI, PTPN18, RECQL4, RPN2, SNED1, SPTSSA, SUGP2, ZNF688

Column: NIHMS377161-supplement-12.pdf-275-RAB3GAP1
Genes (28): ANGEL1, APOC1, ASF1A, CAND2, CDK12, CDV3, EIF4E2, GADD45B, GLCE, HSD17B8, LDHB, NSG1, OSR2, PASK, PCGF2, PCLO, RAB3GAP1, RNASE6, RWDD2A, SGCD, SMAD6, SNX3, SON, TRA2A, TUBGCP2, UBE2I, ZNF467, ZNF710

Column: NIHMS377161-supplement-12.pdf-278-SOX4
Genes (21): ASAH1, CALM1, DIPK1A, FCHO1, GPD1, GPRASP3, HIPK3, MED8, MLX, MUC1, NUP50, PDLIM5, PMS1, RABGGTB, RLIG1, RPL35A, RSBN1, SOX4, TMEM151B, VDR, ZMYM6

Column: NIHMS377161-supplement-12.pdf-279-ELOVL2
Genes (25): ATP5F1A, CACNB2, CCNT2, COX5B, FLNA, GLB1L2, IDUA, LAMP1, LDB3, MASP1, MPPE1, MYO1F, PDK2, PRPF40A, RBM4, RSL1D1, SECTM1, SMARCA4, SOX2, SRSF11, TCF3, TRIM66, TUBB4B, WSB2, XYLT1

Column: NIHMS377161-supplement-12.pdf-280-Unnamed_1
Genes (27): ADAM12, BRD3OS, CAP1, CFH, COX4I1, EBP, EMID1, GGA2, GNA11, HIPK2, HOMER1, IFT27, INSR, IPO9, IRF2BP1, KSR1, MFAP5, MFNG, NGDN, NSUN5, PENK, PPP1R2, RBMX, SPRR1A, TCHH, ZNF276, ZNF638

Column: NIHMS377161-supplement-12.pdf-282-PPP2R2B
Genes (30): ACTB, BGN, C6orf62, CD47, CSNK1A1, DCBLD2, DHRS7, DNPH1, EEF1AKMT3, ELOB, EMP1, ENTREP1, LGR5, LIPE, METAP2, MRPL23, MYBL1, NAP1L1, PNPLA2, PYROXD1, RBFOX2, RBM8A, SCAF11, SERPINA4, SMARCA5, STIMATE, SUMO2, THY1, TM2D1, TRIM3

Column: NIHMS377161-supplement-12.pdf-285-Unnamed_1
Genes (30): ABCC6, ATP9B, CCDC22, CCL8, CD7, CDC42EP2, CRYBG3, DGCR6L, DHX34, EFNA5, ERAP1, GGCX, GRIP1, GSN, IFITM1, ITGB5, KRT7, LAPTM4B, LIAS, MBD4, MSL3, NOP16, PTPRD, RYR2, SFPQ, TBC1D1, TDRD3, TUBB2B, TWF1, ZAP70

Column: NIHMS377161-supplement-12.pdf-288-ELOVL5
Genes (27): CA12, CTDSPL, DIS3, FH, GGA2, GNAS, HS6ST1, IFT25, MYRIP, NFE2L1, NPFF, NUP88, OSGIN2, PBXIP1, PDLIM4, PKP2, PRDM10, PRRC2A, SDHB, SETDB1, SFTPD, SOX2, SUN1, TJP1, TPP1, U2AF2, UTP25

Column: NIHMS377161-supplement-12.pdf-289-Unnamed_1
Genes (28): ABCB9, ALMS1, ATP6V0E1, C1QBP, CARD10, CDC42, DNAH17, FTH1, GAL, GGA2, GRM5, KLHL35, LARP4B, LMNA, MAN1A2, MAP4K1, NDUFB8, PACRG, PAWR, PCGF2, PIN4, PPIL6, PRODH, PRSS53, RPS14, SLC25A17, TNFRSF4, VWA8

Column: NIHMS377161-supplement-12.pdf-290-MINK1
Genes (29): ACAA1, ADH6, AKR7A2, ATP10A, CADM4, CDK13, CLN5, COPS8, COX11, CYLD, DKK3, DTNB, EFCAB11, FABP3, HNRNPA1, ITGA8, KAT5, KLF12, MAPRE3, MTMR4, NDRG2, NPRL3, PDLIM7, POLR2C, RCHY1, SLC49A3, TMEM97, TRIM2, TRIP6

Column: NIHMS377161-supplement-12.pdf-297-NIPAL3
Genes (32): ATP8B1, CLDN8, CMKLR2, COL8A1, CRHR1, CYP11B2, CYP21A2, EPX, FGF12, GPR3, GPR37, GRIK1, H3C6, IVL, KCNG1, KLHL4, MFAP3, MINK1, MNX1, NHLH1, PAK3, PAM, PHOX2A, PIAS2, PRF1, RTN4, SNAPC5, TEAD1, TNFRSF21, TPH1, TSPAN2, UBE2D1

Column: NIHMS377161-supplement-12.pdf-298-ZBTB33
Genes (30): ABR, BIN1, CCNT2, CLDN9, DRD1, DSTYK, GNA11, H2AC15, H4C2, HFE, HOXA9, IGL, IREB2, MOG, MTMR2, MUC3A, MYO1C, NOP14, NRP2, NTRK2, NUP188, OSM, PAICS, PELO, SOX3, TP53I11, USP19, WDR43, YLPM1, ZKSCAN1

Column: NIHMS377161-supplement-12.pdf-299-GK
Genes (27): ALDOA, ALMS1, ANKRD36, BMP2K, CCNB1, CLK1, FN1, GATAD1, JRK, KTN1, MAN2B2, MEF2A, MINDY2, PAPPA2, PATJ, PTBP3, RIF1, SLC46A3, SNTB1, TAF1B, TLE4, UBAP2L, WIPI2, ZNF160, ZNF200, ZNF266, ZNF394

Column: NIHMS377161-supplement-12.pdf-301-AHCTF1
Genes (29): ANXA11, ATP2C2, BICD1, BTF3, CDK18, CENPI, CTTN, DENND4A, EIF4A1, FAM20B, HSPB6, KIAA1549L, MAP3K1, MEGF8, MPRIP, MSR1, MYO9B, N4BP3, NFASC, PA2G4, SP140L, SRSF8, TIPRL, TOX3, VAMP2, VPS13A, XPO6, XYLB, ZMYND8

Column: NIHMS377161-supplement-12.pdf-302-MOBKL1B
Genes (23): AASS, ALPK3, BRWD1, CALU, CCDC57, CNIH3, DOK5, FAAP24, GPSM3, HNF4A, IQSEC2, KCTD20, MED28, RALGAPA1, SFT2D2, SHC1, SLC38A6, SUCLG2, TMEM63A, TOM1L2, TRIM33, UNC13A, ZNF75D

Column: NIHMS377161-supplement-12.pdf-307-LRRC40
Genes (26): ADTRP, AGAP2, CAPZB, CXCL5, DLEC1, ELOVL5, ESD, GRB2, GTF3A, H2AC6, IBTK, MYO1B, NFAT5, NMT2, NR2F2, NRIP2, NSDHL, PRDX2, PRMT2IP, PTPRF, RABGAP1, RBM10, RXRB, SC5D, SOD2, TTC22

Column: NIHMS377161-supplement-12.pdf-309-Unnamed_1
Genes (18): CDH22, CEP152, DNAAF1, EIF3M, GOLGA4, IGSF9B, ITGA6, NAAA, NCOR2, PCNX1, PGF, PRKCA, REPS1, RPL35A, SLC35E2B, STK24, TIMM17A, UMPS

Column: NIHMS377161-supplement-12.pdf-310-Unnamed_1
Genes (25): ARHGAP33, CADM4, DOCK9, DOP1B, EIF3C, EMC3, EXPH5, FMR1, GJB3, GPR17, GRB10, IGL, IGSF9B, JMJD6, LARP7, NHLH2, PICALM, PIGC, PRKAG2, RCAN1, RPL35A, SOD2, SPTAN1, WDR62, ZNF273

Column: NIHMS377161-supplement-12.pdf-311-TCF3
Genes (19): CDC42BPA, DNAH3, EMX1, LFNG, MACF1, MRTFA, PCDH1, PDGFRA, PHTF1, POGZ, PPFIA3, SLC12A3, SLC8A2, SMARCA1, SULT1A1, TADA3, TRAPPC10, WFDC8, ZNF529

Column: NIHMS377161-supplement-12.pdf-312-APC
Genes (24): ADCY1, AKAP11, ATP8B3, CBARP, CCDC88C, DNAH6, EFR3B, GSTM1, HLA-A, KIAA1614, LUZP2, MED24, MED27, MYH15, NEB, NKTR, PELP1, RABGAP1L, RTCA, SEMA3D, SNX13, SZT2, TDRD12, ZNF44

Column: NIHMS377161-supplement-12.pdf-313-Unnamed_0
Genes (19): APPBP2, BTG3, CTBP2, EXOC6B, EXOC7, FGFR1, GGCT, IGL, IHH, LPCAT4, LRRFIP1, LYST, MAP1A, OS9, PAPOLA, SPG21, TPSAB1, TRAF3IP2, ZFR2

Column: NIHMS377161-supplement-12.pdf-315-Unnamed_1
Genes (20): AKAP9, BTN2A1, BUB1, DIRAS3, DUSP10, HOMER3, IBA57, MAP2K3, MYCL, PEX5, PHC3, PRPS1L1, PTCRA, PYGO1, SAMD4A, SGSM3, SPINT3, STRN3, TCF20, WDTC1

Column: NIHMS377161-supplement-12.pdf-316-Unnamed_1
Genes (21): CAT, CTAGE4, DDAH2, DIAPH1, DIP2A, ESR1, FANCA, FCF1, GPLD1, HLA-DQB2, IL1R1, KHDRBS2, LARGE1, LYPLA2, MTRF1L, SCFD1, SRGAP3, TSC22D2, TTC39A, UBE4B, UBR2

Column: NIHMS377161-supplement-12.pdf-324-Unnamed_1
Genes (19): ARFRP1, BCL6, CBX2, DLG1, DXO, GK, GK3, GTSE1, IGHMBP2, LY9, OAZ1, RAPGEF2, SLC5A4, SLC7A1, TBC1D2B, TIMCC, TRIM2, UBXN8, ZMYM5

Column: NIHMS377161-supplement-12.pdf-326-GRN
Genes (22): ABCA1, AGA, ARTN, BTRC, CD44, CYP2C19, DAAM1, DIPK1A, EPM2A, FADS3, L3MBTL1, LAMA4, MYL4, NEU3, PDGFB, PSMA7, RHOBTB3, SEZ6L, SLC7A8, SV2C, TNFRSF25, WWC1

Column: NIHMS377161-supplement-12.pdf-328-Unnamed_1
Genes (13): ANK2, ATF7IP, GARNL3, ITGB1, LRRN2, MAP3K4, PLEKHM1, RECK, RIMS1, SBNO1, SPTLC2, SYNJ2, VPS37A

Column: NIHMS377161-supplement-12.pdf-335-Unnamed_1
Genes (12): ANKRD12, CADM3, FOXL1, GJB4, IGL, KIR2DS4, NHP2, POM121L2, PRR14L, SIGLEC7, TBC1D22B, YY2

Column: NIHMS377161-supplement-12.pdf-336-Unnamed_1
Genes (18): AKR1C1, ALDOB, ARHGEF10, B4GALT1, CYP51A1, FAM186A, HTR3A, KMT2A, LAD1, LAMB4, MAG, PIGC, PLCH1, SLC22A6, SLC6A2, SLC7A8, TOX3, TXN

Column: NIHMS377161-supplement-12.pdf-337-Unnamed_1
Genes (17): ARHGAP1, DSCC1, EPHB4, HDGFL3, HES2, IFT122, KLK13, MUC8, MUTYH, MYO7B, RREB1, SS18, SUPT20H, TCF3, TNXB, ZMYND10, ZNF154

Column: NIHMS377161-supplement-12.pdf-339-Unnamed_1
Genes (7): MAP2K5, OR2H1, OR2J2, PDLIM5, PLAAT2, TMEM92, TTC38

Column: NIHMS377161-supplement-12.pdf-344-Unnamed_1
Genes (20): AGER, APOA1, CD300A, DMP1, DMPK, ETV1, GNAS, HOMER2, KRT84, MFN1, MTHFR, NCR2, NPTXR, NTN3, OR2H2, PCDH11Y, PLEKHG3, SMOX, SOX15, SS18

Column: NIHMS377161-supplement-12.pdf-345-C1orf68
Genes (20): AMACR, CTH, CXCR3, CYP2B6, GEMIN4, IGL, ITCH, KIAA0930, LDLR, MED14, MTAP, MUC3A, MUC4, NCR1, PCLO, PDGFB, PHTF2, TTC39A, UBXN7, ZSCAN12

Column: NIHMS377161-supplement-12.pdf-350-Unnamed_1
Genes (20): ATF5, CAPN6, CTNNA1, DNAJC16, EIF3J, GAPDH, IL15, MDM2, MT4, NR1H3, NTRK3, PCNA, PGK1, PRAMEF11, RPL10, TRD, UBE2NL, XPNPEP1, ZHX3, ZNF227

Column: NIHMS377161-supplement-12.pdf-352-Unnamed_1
Genes (23): ABCA6, CACNA1S, CALCA, CIAO1, COX7C, CR1, CRX, CYP2D6, GRIK5, IFIT2, KNG1, LIMK2, MILR1, MYRF, NCKAP1, NCR2, RPS2, SLC11A1, STK17B, TIAL1, TNP2, TYMP, ZDHHC17

Column: NIHMS377161-supplement-12.pdf-353-ARVCF
Genes (23): ARK2N, CD44, CLCA2, CLCN4, CLOCK, CPM, CYRIB, GGA1, GRIA3, GRIN2C, KCNV2, MBTPS1, MYH14, MYOF, NFATC2IP, NXPE3, OLFML1, ORAI2, SGSM2, SLC34A1, SRPK2, TGM4, ZNF675

Column: NIHMS377161-supplement-12.pdf-355-GNL3L
Genes (16): AKAP6, GNAS, GPR135, LRRC75B, MAU2, MYH14, POLG, RNF40, RPLP2, SIX5, SKA1, ST3GAL2, SURF1, THAP3, URB1, ZNF234

Column: NIHMS377161-supplement-12.pdf-356-PLEKHA2
Genes (16): ADCY2, CHCHD2, CNPY4, EIF3L, FUT7, HBE1, IL27RA, ITPK1, PTPN1, SEC61A1, SERBP1, SLC16A3, SMARCA2, STMN1, TEK, YWHAB

Column: NIHMS377161-supplement-12.pdf-360-PIAS1
Genes (31): AKIRIN1, ARFGAP1, BACE1, CAB39, CDC27, CMPK1, CPSF7, CYBRD1, DSG2, EMC3, EMC7, FXYD6, GPBP1L1, GTF3C5, HERC2, IARS2, IPO9, KCTD3, LIMA1, MCMBP, MIF, NAT10, PARVA, PIAS1, PIH1D1, PTCD3, RNF130, RUSF1, STRN4, SUCLG1, TMEM214

Column: NIHMS377161-supplement-12.pdf-361-KLHDC2
Genes (30): BAG3, BTBD1, CMTM6, CYRIB, DCAF6, DUS1L, DYNLRB1, ERBIN, HDAC7, KCMF1, MAN1A2, MAP7D1, MLX, MRPL18, MRPL42, MRPS35, MRPS7, NAXD, NOSIP, PEF1, PHF3, POMGNT1, PPP6R3, RTL8A, SAE1, STUB1, TOLLIP, TPCN1, VKORC1, VPS4A

Column: NIHMS377161-supplement-12.pdf-362-PHF3
Genes (29): ASNSD1, BAZ1A, BCL2L13, BEX3, CCNB1IP1, CFAP20, CHCHD3, CNOT6, DCXR, EFHD2, EIPR1, ENOPH1, GMPR2, HSD17B11, LAMTOR3, MORF4L1, MRPL16, NIBAN1, PHF3, RNASET2, SLC25A38, SSBP3, TCEAL9, TIMM10B, TM7SF3, TOMM22, TRAPPC4, TSPAN13, TTC19

Column: NIHMS377161-supplement-12.pdf-364-FAM134A
Genes (31): AAAS, AKAP8L, ARGLU1, ARHGAP17, AZI2, CDC42EP4, CIAO2B, COMMD3, COMMD9, COPS4, DCTPP1, DMAC2, EMC8, FAF1, GMPPA, MKRN2, MRPL13, NDC1, NT5DC2, NUSAP1, OSBPL9, PRPF38B, PRPF40A, PTGES2, PTMS, SLC12A7, SLC38A2, TMEM9B, USB1, ZDHHC3, ZNF706

Column: NIHMS377161-supplement-12.pdf-366-C17orf62
Genes (31): ARL5A, CARS2, CDC42SE1, CENPT, CLN6, COQ8A, CRBN, DDRGK1, ERGIC2, GATAD2A, GLT8D1, GSDMD, HMG20A, INF2, MCTS1, MEAF6, MKKS, NDUFA8, NIF3L1, OLFML3, RBM22, RSF1, SCAMP2, SLC52A2, SPATA20, SRPRB, TRIB3, TSEN34, TSR1, UBE2O, ZNF395

Column: NIHMS377161-supplement-12.pdf-372-ACTR6
Genes (31): ABT1, CDCA4, CERK, DNAJC1, DNAJC15, ENTR1, FANCL, FBXO3, GTF2IRD1, HPS4, KANK2, LZTFL1, MED28, MRPS30, NDE1, NENF, OAS3, PROSER1, RBM26, REV1, RNF216, SIL1, SLC48A1, SNX10, STEAP3, TIMM10, TMUB2, TRIAP1, VPS13C, VPS33B, ZNF281

Column: NIHMS377161-supplement-12.pdf-373-COMMD10
Genes (32): ALG12, BBS1, CMC2, COLGALT1, DAZAP1, DNAAF5, DNMT3A, FAM222B, GID8, GMCL1, GPN3, GREM1, HEBP1, KCTD5, MACROH2A2, MCCC1, MUS81, NFS1, PELO, PLBD1, POMT1, RPAP1, RPF1, SMARCAL1, TBC1D17, TMEM14A, TMEM242, TOR3A, TTC4, XPO4, YARS2, ZCCHC8

Column: NIHMS377161-supplement-12.pdf-374-AGBL5
Genes (30): ALAD, ARHGEF3, BPNT2, COXFA4L2, EIF2B3, ENY2, ERO1A, EXOSC5, FAM13B, FOCAD, IFT46, JADE1, PAXBP1, PLPPR2, PNPO, RETREG1, RNASEH1, SLC35A5, SLC35C1, SMG8, SNRNP25, THAP7, THEM6, THYN1, TMA16, TRPS1, UBE2W, UXT, WDR12, WDR59

Column: NIHMS377161-supplement-12.pdf-376-CHMP4A
Genes (31): ABHD4, ANAPC1, ATP13A2, AURKAIP1, CHMP4A, CISD1, CPPED1, DHX35, DTL, DUSP12, FAM114A2, HAUS6, HDHD5, HEATR1, HECA, IER5, LIMD2, LMCD1, LPAR6, LRRC40, MAGEH1, MRGBP, NOL10, NUDT2, POGLUT1, RBM28, REC8, TCTN1, TFB2M, URGCP, ZDHHC7

Column: NIHMS377161-supplement-12.pdf-377-TSSC4
Genes (32): ACTR8, AVPI1, CRIPT, CRTC3, CWC25, DRAM1, EIF4ENIF1, FNDC3B, HECTD3, HEMK1, INTS12, LARP6, LHFPL6, MAN1B1, MKS1, MRPS33, NRN1, NSG2, NUP37, PHLDA3, PIGG, PSD3, RAPGEFL1, RESF1, SLC25A15, SMO, SPON2, SUV39H1, TRIT1, WASHC3, YRDC, ZXDC

Column: NIHMS377161-supplement-12.pdf-378-ASXL2
Genes (30): APIP, ARMCX1, ATG7, ATP5IF1, EXOSC4, HYPK, LACTB2, LRRC8D, MUC13, NAA60, NCAPG, NES, PCTP, PDLIM4, PTBP2, PUS1, RAB29, RAP2C, RHBDF1, RNF43, S100A14, SCNM1, SDF2L1, SEC22A, SLC22A17, SLC4A1AP, STX17, SYBU, TKFC, VPS28

Column: NIHMS377161-supplement-12.pdf-380-EXOC5
Genes (32): ATAD2, BSPRY, C11orf71, COQ6, DCPS, DHRS11, EPS8L1, FBXW7, IFT22, INTS7, KIF20A, MSRB2, NOL9, NT5DC3, NUP107, PANK4, REEP4, REXO4, RNF111, RRP1, SAYSD1, SIDT2, SLC8B1, SMC6, STX18, TAF1D, TMEM39B, TMEM62, UPF3B, WWC2, XKR8, ZNF574

Column: NIHMS377161-supplement-12.pdf-382-ASB8
Genes (31): ACTR3B, ASB13, ASRGL1, CENPU, CSGALNACT2, DSE, ESF1, FBXO5, FNDC4, FOSL2, GALNT12, GON4L, IGF2BP2, MTARC1, NETO2, NOC3L, NOC4L, PAK1IP1, POLR3K, PPP1R13L, PPP2R3C, RNF25, RPAP3, SIRT1, SPRING1, THOC6, TNFRSF21, TNS1, TPRA1, TRMT11, WDR3

Column: NIHMS377161-supplement-12.pdf-383-MRPL35
Genes (31): AFG2B, ANO10, ARID1A, ARMH3, BAALC, CERS4, CHST12, CNNM4, CTBS, DCHS1, EHD3, GCC1, GMIP, HSPB7, INTS8, ISOC2, KLC2, LRRC61, MAGOHB, NCBP3, NF2, NOTCH1, PLSCR4, RAB17, SLC37A1, TLCD3A, TMEM106B, TMEM177, YEATS4, ZFAND1, ZNHIT6

Column: NIHMS377161-supplement-12.pdf-385-SLC35E3
Genes (32): ABITRAM, ALG13, AP1AR, CD248, DCAF10, DSCC1, EMSY, FASTKD1, FASTKD5, HEATR6, HIPK2, HS1BP3, INAVA, MANEA, MIS18A, MRM3, NDUFAF4, NUP43, PARP16, PARP8, PIDD1, PLEKHA1, PLEKHA4, POLR1E, RASAL2, RNF121, SPRR3, TFPT, TMEM140, TMEM267, TMEM59L, TPRKB

Column: NIHMS377161-supplement-12.pdf-388-PHF10
Genes (31): ADAP1, ADGRL1, ADGRL4, AMBRA1, ATG2B, C2orf42, CKLF, DBR1, DNAAF2, KLHL2, LMF1, MFF, MRPL11, NAA15, NMRK1, OXSM, PAPOLG, PBK, PDLIM2, PITPNC1, PODXL2, RASL11B, RPP25, SAP30L, SLAMF7, TEFM, THSD4, TMEM120B, TRMT13, UBIAD1, ZNF562

Column: NIHMS377161-supplement-12.pdf-389-RASL12
Genes (31): AFF4, BIN2, BRIX1, CYTH4, DACT1, EMC9, FASTKD3, FBXO11, FSD1, GTF3C4, IFIH1, IFT74, LIPG, MACROD1, MYO15B, PEX26, PRR5, QTRT2, RHBDF2, SCG3, SCUBE2, SEMA4G, SLC41A3, SRR, TFB1M, TMBIM4, TWSG1, UBAP2, UBTD1, WDR70, ZBTB7A

Column: NIHMS377161-supplement-12.pdf-393-LRFN3
Genes (30): ADAT1, AEN, AVEN, CAMKV, CCDC88A, CEPT1, DHX58, DIABLO, DPM3, FKBP14, GAREM1, GRHL2, GTPBP1, HERC6, IFT81, KLF2, MTERF3, NAA16, NAP1L2, NHLRC2, NUDT15, POLH, PRR11, RADX, RPRM, SERTAD3, SLAMF8, TRAPPC2, USE1, ZNF358

Column: NIHMS377161-supplement-12.pdf-394-AKT3
Genes (33): ACBD4, AGO3, ANKRD11, BCOR, BORCS6, CIDEC, CNTNAP1, COA7, COQ10B, CTC1, DERL1, ELMO3, EMCN, ESRP2, EVC, FA2H, FAT4, GPR137, HPSE, LAMC3, NHEJ1, NKAIN1, PGS1, RAB38, RBFA, SCARA3, SNIP1, SULT4A1, TMEM45A, TNFRSF25, TRIM68, TTYH1, XYLT2

Column: NIHMS377161-supplement-12.pdf-395-C1GALT1
Genes (30): A4GALT, APOA2, BICRA, C1orf116, CA14, CCNJ, CENPO, CFAP69, CHIC2, CUEDC1, DCLRE1B, DYNC2H1, EGFL6, HCFC2, LAMP5, LRRK1, OSGIN1, PAK6, POLR3B, PORCN, RAD54B, RIC8B, RIN3, SETD4, SHCBP1, SNAI1, TMEM127, TMEM70, TTC13, WFDC1

Column: NIHMS377161-supplement-12.pdf-396-ZNF180
Genes (31): ADA2, ANGPTL2, B3GAT1, BCL11A, C1orf54, CDKN1C, CEP72, CLCF1, CLIC3, DLL3, DSN1, ENOX1, FJX1, GEMIN6, HUNK, MYOZ1, NEIL3, NEK11, PALB2, POLQ, PRDM10, RIOX1, RSRC1, SEC61A2, SH2D3A, SIGLEC1, SNCAIP, TRPV4, WDR5B, ZFP64, ZNF267

Column: NIHMS377161-supplement-12.pdf-397-PBLD
Genes (32): ABCA7, ATP13A3, BMP2K, BORA, CARMIL1, CEND1, CENPN, COPZ2, CYP20A1, DPH5, EAF2, EXO5, KCNJ16, KCTD14, MAP7D3, NCAPG2, NME7, NRIP3, PLA1A, PLEKHF1, RAB3IL1, RHCG, RTL10, SLC15A3, SLC17A9, SPATA7, SVEP1, SYNE3, TEDC2, TMC5, TSEN2, TTC12

Column: NIHMS377161-supplement-12.pdf-398-NINJ2
Genes (31): ACSS3, ACTR5, ARMC9, CAMKMT, CASQ1, CEP83, CEP85, CERT1, CLDN15, CLSPN, DEF8, DET1, FBXO38, IRAK4, KCNK5, LRP12, MAP7D3, PEX5L, PHF20L1, RAB20, RWDD1, SIRT6, THAP10, TMEM50B, TRPV1, TTPAL, WDR25, ZMAT3, ZNF226, ZNF26, ZNF3

Column: NIHMS377161-supplement-12.pdf-399-POPDC2
Genes (33): ALG6, BBS7, CD177, DCLRE1C, DECR2, DIPK2B, DPPA4, ERCC6L, FZD3, GDAP1L1, HACD1, HDLBP, HHAT, KREMEN2, MCM9, MREG, MS4A6A, NLRX1, NUDT18, PCDH12, PTCD2, RAB11FIP1, RTP4, SAMD9, SEMA3G, SPSB1, STK32B, SUGCT, TBX3, TMEM35A, TSLIG2, UXS1, WAC

Column: NIHMS377161-supplement-12.pdf-400-AGPAT4
Genes (31): AGPAT3, ANTKMT, AP5S1, APOL6, DCAF16, GDPD3, GPATCH2L, HEY2, HIGD1B, HS3ST2, LGI2, MED18, MNS1, NLGN3, NT5M, PLXDC1, PRR7, PRRX2, QSER1, RNF186, SHPK, SLC27A5, TDP1, TESPA1, TFCP2L1, TREM2, TRIM36, VASH2, YBX2, ZNF552, ZNF586

Column: NIHMS377161-supplement-12.pdf-402-WDR55
Genes (32): C1orf116, CARF, CCDC186, CLEC4E, CYP26B1, DGCR8, DNAJC17, EFHC1, FKRP, GAL3ST4, GFOD1, GON4L, GPATCH1, HDAC11, HERC5, HOXC13, KLHL27, LIN28A, LY6G5C, MBNL3, MFSD6, MORN1, MRPS28, MTRF1, NARF, PRDM8, RABL6, RAI1, SLC13A4, UCP3, ZBED2, ZNF671

Column: NIHMS377161-supplement-12.pdf-404-RNF39
Genes (32): ADAMTS5, AKIP1, ASPM, CABYR, CLIP4, DDX25, DOCK5, DZANK1, FAABTP, FCF1, GBA3, GLRX2, GMPPB, GPR87, KLF8, KLHL12, L1TD1, LRRC2, LTBP3, MYH14, MYL7, PCID2, POPDC3, PSTPIP2, SLC27A6, SSH3, TRHDE, TRIM45, USP46, ZCCHC4, ZFYVE21, ZMYM6

Column: NIHMS377161-supplement-12.pdf-406-P2RY13
Genes (32): ACVR2B, AHNAK, AUNIP, CBLL1, CCNL1, CPED1, CYP2C9, ELOVL2, EPHX3, GDF3, IL22RA1, IL23A, IRAK3, KCNE5, LONRF3, LUC7L3, METTL8, NEUROD6, NUP210, PARPBP, PDCD1LG2, PEAK1, PIGZ, PRR16, PRX, RASIP1, SPACA9, TBR1, TINF2, TMC7, XPNPEP3, ZNF334

Column: NIHMS377161-supplement-12.pdf-407-GSTCD
Genes (32): ANKH, ANKRD55, ANTXR1, CCDC134, CDHR5, CRNN, CSPP1, FBXL8, FOXL2, HAUS2, HELLS, HSD17B7, HYDIN, IKZF5, L2HGDH, LUC7L2, MCUR1, NXF3, PLEKHG6, POLR1B, PPP1R14D, RNASET2, SLC22A11, SLC38A12, SPTBN5, STAB2, TNMD, TUBA8, UCHL5, USP48, VPREB3, ZC3HAV1

Column: NIHMS377161-supplement-12.pdf-410-AP4E1
Genes (28): AAMDC, ATG3, CA8, CAMK1D, DLK2, DRC11, FANCE, GPR107, HYAL4, IL17B, KLF4, KLHL7, KRT24, LRIF1, LRP12, OXCT2, PPP1R17, SCD5, SLC45A2, SLC9D1, TASL, TBC1D19, UTP25, WRAP53, ZBBX, ZBTB44, ZNF286A, ZNF701

Column: NIHMS377161-supplement-12.pdf-412-PAQR5
Genes (28): ALLC, BATF3, C11orf16, CES3, DCHS2, EDEM3, ELMO2, ELSPBP1, ENGASE, FSCN3, IQCH, KLHL28, LRRTM4, MRNIP, MTHFD2L, NGB, PBRM1, PDE7B, PPP4R3A, RALGPS2, RGS17, SAP130, SGK2, SLC12A9, SMG6, THAP9, TPSG1, USP36

Column: NIHMS377161-supplement-12.pdf-413-ARHGAP28
Genes (26): ABCG5, ARHGAP28, ATP8B4, BTNL8, CALML5, CAMSAP1, CCDC81, DNAJA4, EBF2, EML4, GNPTAB, KCNK7, LMAN1L, NPHS2, PLA2G2D, PODNL1, ROPN1B, SAXO6, SLC39A2, SUPT20H, TGFB2, THAP4, TP53AIP1, UBASH3A, VPS13B, ZBTB3

Column: NIHMS377161-supplement-12.pdf-416-MRPL20
Genes (23): ADM2, ATP1B4, BPIFA1, CFAP46, CYP2W1, FBXO4, KLK14, KMT2A, MMP26, PACS1, PDZD7, PGAP1, PIK3R5, PRDM11, PRPF39, RAD54B, RETN, RNLS, SHLD2, SLC22A7, TMEM176B, TSKS, VRTN

Column: NIHMS377161-supplement-12.pdf-420-SENP7
Genes (31): ARMC9, BTG4, CCDC7, CNNM3, CRYL1, DNAI4, DYM, FASTKD4, FAXDC2, HSPA12A, KLK12, LIMS2, MMP27, MS4A5, NGLY1, P3H1, PLA2G3, ROBO4, RPS6KA6, SEMA6B, SLC12A6, SLC19A3, SLC38A4, SLC52A1, TAOK3, UBXN6, UEVLD, UIMC1, ZBED8, ZNF580, ZNF665

Column: NIHMS377161-supplement-12.pdf-421-PRDM5
Genes (24): B3GALT1, CTNNA3, CYSLTR2, EXD3, FIRRM, FRMD1, GCNT4, GREM2, HAO2, HHLA2, HRH2, IMPG2, KCNH4, KIRREL1, MS4A12, PRG2, SLC35E1, SPMAP2, TCP10L, TLR8, TMOD3, TP73, TRPC4, ZNF407

Column: NIHMS377161-supplement-12.pdf-422-AHI1
Genes (18): ADAMTS6, AHI1, CASS4, CCDC177, CPAP, DCAF13, DDX47, ELOA2, FBXL18, MIP, NDUFA13, OBP2A, PDSS1, PRDM12, PSAT1, QTMAN, SLC24A2, SLC7A10

Column: NIHMS377161-supplement-12.pdf-423-Unnamed_1
Genes (28): A1CF, ADGRF1, ANKRD36B, ATP10B, ATP1A1, C21orf91, CCDC33, CDK5RAP2, DPP8, EDEM3, FAM162A, FRAS1, GALNT8, GMEB1, KANSL3, MTMR12, NAA35, NDUFAF7, NYNRIN, PGLYRP4, PNMA3, SETD2, SLC38A2, ST6GALNAC4, TMEM223, TRIM46, TUT7, WDR19

Column: NIHMS377161-supplement-12.pdf-427-SLC22A17
Genes (28): ADAM19, ANGPT4, ASCL3, C5AR2, CABP5, CCPG1, CLDN18, CSAD, DKK3, DRICH1, EPN1, FBXO24, GDF2, HHLA1, IL1RAPL2, IL26, LENEP, MLXIPL, PAXBP1, PDE11A, PECR, PKD2L2, PLAAT2, RPA4, VSX1, WNT16, WWOX, ZNF395

Column: NIHMS377161-supplement-12.pdf-433-YIPF5
Genes (32): BOK, BTNL2, CCL24, CCNL2, CDCA3, FGF21, G6PC2, GLT8D2, GPR32, GSC2, ITFG1, KLK15, MRPS15, OR12D3, OR1A2, OR3A3, OR51E2, OR6A2, P2RY4, PCDHB13, PRLH, RBBP9, RNF146, SLC25A28, SLIRP, TAS2R3, TEX12, TEX13A, TEX15, TMEM14B, WNT3, XCR1

Column: NIHMS377161-supplement-12.pdf-439-Unnamed_1
Genes (24): ARMC6, CANT1, CELF1, CORO1B, DCAF7, EHBP1L1, G6PC3, GNA12, GPATCH4, HMGCS1, LRRC37A2, LZTS1, MAN1A1, MYDGF, PIK3IP1, PRRC1, RALGAPB, SLC4A5, SSH1, SUB1, TNS1, UBL4A, VCAN, YTHDF1

Column: NIHMS377161-supplement-12.pdf-442-C19orf72
Genes (31): ADCK2, C2orf68, CALML4, CC2D1A, CLIC4, DENND2A, EHD2, FAM174B, H6PD, HLA-F, HNRNPL, HSPA8, IRGQ, KCTD13, MIER2, MINDY1, MOSPD2, N4BP1, ORAI3, PAIP2B, PGAP6, PKNOX1, RARRES1, SYT13, TBC1D12, TFEB, TFG, TMEM268, ZNF143, ZNF335, ZNF512B

Column: NIHMS377161-supplement-12.pdf-449-B4GALT7
Genes (22): ACTR10, ALKBH4, BIN3, BSDC1, CASP8AP2, CERS2, CSGALNACT2, DBNDD1, DCLRE1C, EHD1, HOMER3, IL36RN, LDAH, LRRC59, NACA2, RRN3, SLC27A3, TLE6, TMEM135, TMEM94, TRMO, ZNF112

Column: NIHMS377161-supplement-12.pdf-451-Unnamed_1
Genes (8): AGTR2, ALS2CL, BCL2L11, C6orf62, HK2, LAMA1, MAST4, SCAF4

Column: NIHMS377161-supplement-12.pdf-452-Unnamed_1
Genes (15): CD24, DDX49, DPH5, ELF4, F11R, FKBP15, HRG, KCNE4, LMF2, MAP4, NAA40, NUP205, PDCD6, RHOD, TBX10

Column: NIHMS377161-supplement-12.pdf-453-IGHMBP2
Genes (31): ARAP1, BLZF1, CD52, CHST3, CSTF1, DMWD, ENOX2, ESS2, ETFDH, EZH1, FAM89B, GALR3, GAS2L1, GDPD5, GM2A, JAG2, KRIT1, LRRC14, MAP4, MYO1C, NPR1, PAK4, PEX6, PPP3CC, PVR, RBMS2, SAFB2, SFN, STOML1, TBC1D22A, TBXA2R

Column: NIHMS377161-supplement-12.pdf-454-HMGXB3
Genes (33): B3GAT3, CAMK2B, CASP2, CD40, CELSR2, CUL7, FXR2, GM2A, GOLGA2, GTF3C1, HNRNPL, IFFO1, IKBKG, KCTD2, LARS2, LRP6, MAPK7, MCF2L, NELFA, PACS2, R3HCC1, RAB11B, RING1, RTN2, SEMA3F, SGSH, SGSM2, SMG5, TELO2, THRA, TJP3, TREX1, WHR1

Column: NIHMS377161-supplement-12.pdf-456-LRCH4
Genes (31): AQP3, ARHGAP25, ASIC1, BTN3A3, CD22, CYLD, DMPK, DNPEP, DXO, E2F4, EPOR, ESPL1, FAM3A, GRK2, HBEGF, HIP1R, MADD, NPAS2, OTUB1, PARVB, PLXND1, PREP, PRKD2, RGS14, SFTPC, SOX13, SRCAP, STAB1, WAS, WNK1, ZNF337

Column: NIHMS377161-supplement-12.pdf-457-PCNXL2
Genes (32): APBB2, ATN1, BBLN, BCAM, CELSR3, CSPG5, DDX28, EPOR, FKBP8, FOXA2, GJA4, GNA11, HPX, LPCAT4, MAST4, MBD3, NCAPH2, PHF1, PNPLA2, PRDX2, PTPN21, RASSF7, SBF1, SCYL3, SET, SH2B1, STK10, TBX2, TEAD4, WDTC1, ZNF500, ZNF710

Column: NIHMS377161-supplement-12.pdf-458-KDM6B
Genes (31): ADCK2, BRAP, CANT1, CCHCR1, CELSR1, DMAC2, EHD2, FBXO41, G6PC3, GINS3, GMEB2, GPR137, HEY1, KDM6B, LMF1, MED16, OGFOD2, OSGIN2, PPP1R16B, PRR14, RIPOR1, RITA1, SASH1, SIGLEC1, SPSB3, SYDE1, TBC1D13, TTC4, UNC5B, WRAP53, ZNF821

Column: NIHMS377161-supplement-12.pdf-460-RBM12B
Genes (32): AMBRA1, ARMH3, B4GALT7, C11orf24, C7orf25, CHPF2, COL5A3, COL8A2, DENND2A, ELMO2, GNA11, HEMK1, INTS5, LDLRAP1, MARK4, MICALL1, OGFOD3, PKNOX1, PLSCR3, R3HDM4, RANBP10, SHFL, SIDT2, SLC38A7, SNX11, THADA, TMEM222, TRAPPC9, TRIM10, TRMT61A, WIZ, ZNF512B

Column: NIHMS377161-supplement-12.pdf-463-NPEPL1
Genes (28): ADAP1, ADI1, BCAN, CDC50A, COPZ1, CORO1C, DCAF15, DGCR8, EFTUD2, EHBP1L1, EPS8L1, EXOSC4, HACD3, JPT1, KMT2C, MTCH2, NAA50, PCIF1, POMP, SEC61A1, SNX6, SSR3, TM9SF3, TMEM50A, UBE2Z, VPS35, WAC, YPEL5

Column: NIHMS377161-supplement-12.pdf-464-SNX5
Genes (25): AKIRIN1, ARL8B, ARMCX3, CMPK1, CYBRD1, DBNL, ENAH, GPBP1L1, HERC2, LARS1, LIMA1, MAPKAP1, METTL9, NDFIP1, NUCKS1, PARVA, PMEPA1, PRELID3B, RBM8A, THRAP3, TMEM43, UBE2H, UBE2J1, YTHDF2, ZDHHC9
